Paper: PMC11030420
Gene lists read by software from the paper's tables and supplementary files (Rummagene). Names were converted to human gene symbols, whatever the organism studied; row order is not kept.

Column: media-4.csv--gene_symbol
Genes (1220): GIGYF2, RPL13, MEAF6, ACBD3, DLL3, FANCD2, ROBO2, C19orf53, SRP9, GABARAP, MRPL38, LAMTOR4, RMC1, CFDP1, IER3IP1, KATNA1, FNTB, ARL8B, DHX9, INTS15, AP4S1, DBR1, CFLAR, IGF1, BANF1, DPH1, TBC1D3K, MTCH1, MAPK7, NYAP1, CRISP2, SIAH1, SETDB2, BCDIN3D, UBE2D3, MRPS34, SDHB, NAA35, GINS1, PROS1, CDC23, PIK3R4, AP2S1, CPEB4, CDC25B, KICS2, ANTXR1, SPCS3, H2AC13, PKP2, USP9X, BORCS8, TBCA, HNRNPC, SLC17A8, OR1D5, CETP, OR51D1, FOXE1, GDI2, IFNA5, ATP11C, NEURL4, KCMF1, CCDC24, PREB, SLC7A10, VPS51, DNAJA1, FBXO42, OR1E1, MTBP, ZFP69, RPRD2, SRF, CCSER2, MBOAT7, WDR12, KMT5B, SEC24C, DNHD1, ATG13, PCBP2, ARPC4, PRMT1, BICRAL, GAPDH, CSNK2B, KLHL13, RBBP6, MBNL1, ARL1, RTN4IP1, NUDCD2, DDX1, TBL3, MAP9, CT45A7, STX1A, COL8A2, F8A3, RABGEF1, LYST, PDE4D, P4HA2, DNAJB6, NFE2L1, PSTK, SETD1A, CT45A6, RND3, TRAPPC11, CUL3, VEZT, RPL18A, SYS1, CSE1L, RAB6A, GET3, SEMA6B, TPT1, CPNE1, GOLGA1, AIRIM, LIG1, EPM2AIP1, PRMT5, ZNF738, TRIM64B, ZNF320, HSP90AB1, APH1A, UBA3, GORASP2, OR4F16, GPI, RPS3A, ODAD1, U2AF2, AP4M1, ZPR1, PBRM1, YARS2, HERC5, RNF141, RUMY1, DUT, FIG4, RPTOR, STAG2, ADSL, OR4D6, GOLGA8O, PMM2, MED20, CHURC1-FNTB, PRDM10, GET1, NKPD1, TAGLN2, HIRA, NRF1, DDX23, COX10, PACS1, MIDEAS, TAF6, TLE2, YBX1, WDR18, UBAP1, IVNS1ABP, CCZ1B, CTNNBL1, WDFY4, RAF1, NPC1, NPIPA7, C19orf25, TGM4, N4BP1, EMC3, GJC1, LIG3, BRCA1, QKI, CYP11B1, GPHRA, TTF2, EIPR1, POT1, EIF5AL1, BABAM1, FOSL1, THUMPD2, SF3A3, LSM1, VPS54, ZNF880, NCDN, GOLGA6C, SELENOI, CHRNE, B4GALT7, RWDD4, NPIPB3, OR1L6, NAA25, ELOB, PIGM, PRKAA2, CSNK1D, CHORDC1, PEAK3, TFDP2, TVP23C, PPP1R12A, TBC1D3G, GPX5, KRI1, TUBB4B, VPS39, NAE1, BSN, E2F3, HNRNPM, UBR4, TAF7, PPP2R2A, TIMM10, USPL1, SMARCD1, COG3, TBC1D3B, OSTC, PTPA, RNASEK, NFYB, LYL1, SS18L2, POLR2I, SMARCD2, MIS18BP1, NOP16, STING1, CHRNA10, NFE2L2, MORC2, RANBP1, DNAJB1, ARMH2, SNIP1, LY75-CD302, HEPHL1, LUC7L2, SP2, FMNL1, F8A2, PAXBP1, NECTIN2, ZNHIT3, GNG5, MZT2A, COPS4, NPIPB11, RAC1, NUP88, YKT6, GUK1, ACSL4, CRNKL1, ZNF23, THOC7, POLR2J, FUBP1, FADD, COG5, IST1, AP2A1, AP3S2, MOB4, CC2D2B, DYNC1I2, HM13, ERCC8, PPM1E, MTPN, SUGT1, CNOT1, DLG4, PHF7, PHGDH, TRAK2, RBM20, CCDC32, STIP1, EIF4ENIF1, H2AC12, PGD, ARGLU1, VPS4A, RACK1, XRN1, FKBPL, KCNJ14, KANSL1, SLC25A28, SEPHS1, USP17L24, IGFLR1, PRKCSH, SELENOH, SPNS1, CIAO1, CGB5, USP17L1, UBE2L3, DDX52, NOLC1, NRBP1, GATA1, TAS2R13, CASQ2, ISY1, COL19A1, CADM4, VASP, NPFF, NDUFC2, MIIP, KDM2A, CSTF1, SLAIN2, CAD, OPA1, JTB, ABHD17A, NPIPB5, EXOC1, ORC4, RPL24, NAA20, MST1, LSG1, SRSF4, PDCD2L, CAPZB, ARAF, CRIP3, SNAPC2, ACSL1, RBM17, AZI2, PTAR1, ATOH8, LAMTOR2, TRIM28, PPIA, PLEKHG6, SULT1E1, TTC14, BROX, UBAP2L, EPG5, SUPT5H, USP17L20, TNFSF13B, MPLKIP, CALY, AIMP2, METAP1, UHRF1, MBTPS2, ARF4, DOHH, VPS37A, RPS16, CLN8, ERCC1, POLR3A, CYP2A6, NBPF8, GET1-SH3BGR, RPA1, VAC14, ATG4B, RCL1, CD63, BECN1, LENG8, PTP4A1, ODF2L, TBC1D3E, ALKBH3, RPS18, H4C15, UBE2A, NCKAP1, SCAMP3, SGF29, TEX29, VPS11, USO1, ARRB2, TNPO1, GPRASP3, HNRNPA2B1, USP17L17, EFNA5, CAMLG, PRODH2, AGFG1, RNF41, SF3B6, USP17L29, TSC1, NUBP2, FCHO2, GJD3, KCTD10, NCAPH, ECT2, ZFP36L2, TAX1BP3, CDC37, RAB5B, CIRSR, ATP6V0B, NUDCD3, CNOT2, USP17L27, NSD1, TBC1D3D, POPDC1, CEBPE, MAP2K4, CFP, AOX1, NUP37, NMUR1, NUDC, TRAPPC9, MMGT1, USP17L18, NOC4L, DHRS12, CDX2, PACS2, SETD2, ATG16L1, NPIPB4, DOP1A, FMC1-LUC7L2, GOLGA8R, NOL7, MAT2A, ATP6V1G1, COP1, SPACA7, COMMD3-BMI1, NDUFAB1, SMC3, TBC1D3F, ATXN7L3, FBXO3, GRSF1, PYDC1, PET117, TIAL1, SAMD4B, CELF1, TENT5A, ZNF2, GAGE12G, AHCY, ZFP91, C11orf97, NPIPA5, ZFPM1, ACTL9, RFC1, RBM15, FAM151B, ABCF3, CREBBP, PIP4P1, AK6, NSF, SYTL5, COG4, RBM10, DMXL1, SEC16A, NT5DC1, CCNC, CDK13, MTG2, SCAP, POP1, LAMTOR1, AP4B1, PNO1, USP17L28, MRPL49, CDIPT, CCDC97, AP4E1, DTL, ERCC6L2, POLR2G, NLRC3, ATG4D, PTMA, TEAD3, MATR3, ATP6V0D1, NOP56, USP17L19, POLR1B, UNC50, EI24, BUB3, MOCS3, NUDT13, PDCD11, USP17L22, OS9, CARM1, TRIR, VPS16, VPS33B, PPAN-P2RY11, GNPTAB, LRTM3, CIP2A, UFSP2, SNX14, RIC1, MRGBP, TGFBRAP1, AP2M1, MTHFD1, PCYT2, MNAT1, LYSET, ACTR2, ARFRP1, FLII, FBL, TARDBP, ALS2, SNX1, GOLGA8S, DPM1, ABCA1, TASOR, CPSF2, RPRD1B, RAB21, ATP5F1E, RHEB, DDX6, PEX12, JSRP1, TMEM229A, NAA30, DMAC1, GAGE12J, ZEB1, C21orf58, DCTN1, NUBP1, EAPP, BLTP1, MRPL19, MYO9B, MACF1, VPS45, MAG, DROSHA, NCOA7, FUT4, CAMSAP2, WIPI2, CBR3, EIF4E2, ATG14, SURF4, C9orf153, BRD4, POLR1A, CDCA3, DPH2, WTAP, SIN3B, USP8, MAGIX, SELENOT, GNB1L, CLTC, RBM14-RBM4, IGF1R, STX8, CNOT3, PDE7A, GPR180, ALG12, WDR77, NES, GTF2H1, STRAP, ACTA1, CGB7, NUDT19, LZTR1, ATR, HEMK2, IRF2BP2, MED22, VMA22, RBM33, PPT2, PNISR, GAGE13, SNRPA, STIL, SLC37A3, CHAT, OCRL, FASTKD2, POU2F2, SH2D3C, VPS25, TXNRD1, EP300, IDH3G, NUP205, KRTAP5-4, RAB9A, SHLD1, KIR3DL2, RNF20, OSBPL3, GSR, SLC30A1, NUP58, CHUK, COMMD3, NLRP1, FAM168A, TRAPPC4, SLC5A5, TRNT1, NCR2, ZNF408, NPM1, DICER1, TTC32, MOGS, ZMYM6, ELOC, EIF5A, POP4, OR51L1, EXOC7, TBC1D3H, VMP1, XPO5, PAXIP1, PSG1, U2SURP, SOX1, RIMBP3, KTN1, EMC4, LY75, PABIR1, CCER1, NKAPD1, AP3B1, WASHC5, TPI1, CHMP5, SQSTM1, STX17, URB2, KIF6, TRIM77, PTPN23, KIF1B, COPE, EIF2S2, KLK2, EPHX1, CHD4, C14orf39, USP17L5, FASN, ACACA, STAM, PSMB6, H3C15, ALYREF, ZNF280C, TSLIG3B, POFUT2, PPA1, ZNG1B, NPIPB12, PIKFYVE, ATG3, RPS6, MRPL53, CCNB2, GOLGA4, ALDH3B2, CGB1, VHL, ARPC4-TTLL3, GTF2A2, BOLA2-SMG1P6, METTL14, PRDX1, VPS50, CLRN3, AQR, H2BC11, MED13, VARS1, EEF1G, ACTR5, POLRMT, NSUN7, NGLY1, HMGN1, TRIB2, RB1CC1, ADAMTS14, NAPG, DDI2, PRIMPOL, BAP1, CALML6, POP5, PAGE3, ATP8B2, DDX39B, H2BC15, TMEM98, CHSY1, TMEM94, DHX33, ATG5, USP17L30, PABPN1, CFAP298-TCP10L, PIM2, ALG11, VIPAS39, RPL32, CYB561D1, HCFC1, PHC3, SUMO2, MCMBP, PDHB, DNAJC13, CYC1, PPP1R8, IKBKG, RABEP1, NDUFV1, EIF3D, VPS35L, SRFBP1, GATB, FLCN, CCNB1, CDC42, MRPL13, ZNF467, ESF1, MAD1L1, PAFAH1B1, TFB2M, DYNC1LI1, EMC1, SLC2A1, EIF4A1, C1D, DHX8, PNKP, MMAB, ATP6V1D, TBC1D22B, LIPT2, ITSN2, HMGCS1, NAA38, USP17L10, TAF8, TTC1, USP17L21, NAMPT, VPS18, RPLP1, USP17L15, DHODH, HHLA2, ATG10, KDM3A, VPS41, PIK3CA, ENY2, XRCC6, GOLGA8N, PRRX2, DCUN1D2, MCM7, CFAP20, LSM11, USP17L25, ANK2, KEAP1, SLC4A1AP, ANKRD49, PRPF4, MED24, LRRC37B, OR8B8, GOLGA7, LIN52, NUP42, TMED2, MON2, RAB3IL1, EIF4G2, TAF1C, HSP90B1, TUBGCP2, TTI2, AHCYL1, NPAS3, UBA1, ATP6V1F, ACTR6, LAMTOR3, ZNF189, ATP6V0C, CTDNEP1, NIPBL, DDX41, TFAP4, SPDYE2B, USP17L11, RAB29, COG8, PDXK, INTS12, SEC63, KIAA0586, LDB1, POLR2J3, STK10, NFS1, SOD1, RDH11, ATG101, ARIH1, PIK3C3, ILF2, MAP2K3, PGK1, ALG2, SMARCB1, SUCO, RGP1, VMA12, ATG12, B3GNT8, STX5, CDS2, RAB1A, NDUFB11, MED12, GATAD1, BIRC2, AP1M1, VPS52, ATP2C2, CGB2, CCT3, TVP23C-CDRT4, CHMP1A, GOSR2, LLGL1, CITED1, OTUD1, DTYMK, HGS, CCZ1, AURKA, TCEAL6, GPR22, THRAP3, ERF, RRBP1, KIF9, NLGN2, H3C14, MBTPS1, FGFBP3, BPTF, WDR55, CREG1, CPSF6, RCOR2, EMC7, CD14, LONP1, DPY30, EXOC5, SPAG9, DHX36, DET1, LARP7, ATG7, TBC1D3L, ELOF1, SRSF10, CNOT4, ETV1, TRIM72, CCNA2, TICRR, SEPSECS, AMY2B, GMPS, GEMIN4, OGA, UBE4B, H2BC13, ISCA2, ZNF729, XKR3, LIAS, NOSIP, TLCD3A, RNASE1, ATP6AP1, METTL23, TBC1D3I, PTEN, CPSF1, TSC2, TBCB, LOC102724159, OGT, CYP2A13, RARS1, HROB, SH2D2A, CT45A10, TRIT1, SMN1, TRAPPC1, PDS5A, PATL1, CHMP4A, PHF8, NGDN, EP400, OR51M1, MRPL54, PPM1B, NBR1, AGPS, MTMR9, DPAGT1, CT45A5, CTDSPL2, SMIM7, OR1D4, VPS36, UVRAG, MOGAT2, SOD2, HECTD1, LGALSL, POLR2A, KAT14, ACTR1A, EPC2, CCNF, GNPTG, OVOL3, ARFGAP2, ASCC2, USB1, RGS19, TMEM41B, RTEL1, ACOD1, MRM2, BBS1, VPS13B, DYNLL1, ATP6V1C1, SDAD1, FGF22, OR4S2, ANO1, TADA1, ILF3, FOXD4L3, FRMD1, DAND5, L3MBTL2, SMNDC1, UBE2Q1, FBXW7, NUDT11, SLC44A5, ACTB, IL32, KMT2A, RAD51, DDX18, SREBF2, C8orf48, PPP6C, CWC15, PPIH, DYNLT4, CSNK1A1, OSGIN1, TCEAL3, TOMM20, INTS5, GINS2, USP17L2, CLINT1, RAB5IF, INTS1, OSGEP, VPS33A, TBC1D23, KRTAP11-1, SART1, DYNLRB1, RALGAPB, CPN1, YY1, PLEKHB1, DLGAP5, SLC22A11, FCF1, ATP6V1E1, TBK1, TTC27, VPS28, AZU1, SETD1B, PDCD6, TRAPPC13, USP17L26, RP1L1, MEN1, CYFIP2, ATP6V1H, ATXN2L, CYB5R4, SUDS3, GUCY1A2, CLP1, H4C14, TADA2B, DCTN5, ZBTB45, GAGE1, PCDHGA8, GYG2, SIN3A, FSIP1, HJURP, ORC3, HSD17B12, NPEPPS, UBXN4, NDST1, CCT7, LSM10, CT45A3, IMPG1, MAGED4, PITPNB, KANSL2, EPS8L1, NDUFA2, LARS1, DBF4, USP17L4, TECR, VSTM5, TRIP4, MS4A10, SYNCRIP, H4C5, LSM8, RBM25, PYGO2, GET4, DENR, NAA60, BAIAP2L1, GIN1, HSCB, TAF6L, NFKBIE, KDM6B, B3GAT3, DR1, LEO1, ATP13A1, NPIPB13, HTATSF1, SKIDA1, PLK5, YWHAE, SKIC3, DHX37, NDUFA13, BRD2, FTH1, PKD1, TIMD4, LRP1B, WDR5B, TFRC, WDR5, USP17L13, MGAT2, SYNGR2, FAT4, YARS1, RBSN, NOP10, AQP10, SP1, UBE2N, RPS17, ITGA2, PYGM, KRR1, F8A1, NF1, DDX55, BCAS1, SPG21, ARCN1, RRN3, RBM26, EIF3H, CSTF3, TREX1, GPHRB, GABPA, ZNF836, PWP2, KDELR1, KLF12, CCT8, VPS53, DLX6, FKBP2, ALAD, GRIPAP1, RNF138, TJAP1, BSCL2, DPP3, TXNDC17, ATG9A, CUL2, PPIL2, QPCTL, ZDHHC24, TP53RK, PABPC1, NPC2, TTC5, PXYLP1, VAPA, RPL8, SMPD1, CELF5, SETDB1, ACTMAP, SLC29A2, ZNF708, NDUFC2-KCTD14, RPS15A, RGS17, METTL3, DFFB, GOLGA6L4, RBM14, USP17L12, PMVK, FAM120AOS, CGB8, E2F8, ADAM15, AKT1S1, MECR, CGB3, TRIP12, DHPS, VMAC, RARB

Column: media-5.csv--gene_symbol; media-5.csv--gene_symbol_1; media-6.csv--gene_symbol; media-7.xlsx-PHATE_Coordinates_Clustering-gene_symbol; media-7.xlsx-Potential_Distance_Unstim_vs_4h-gene_symbol
Genes (261): VMA22, RGP1, NUDCD2, SCAP, MYO6, TICRR, PTAR1, CFAP20, STAM, NAA35, PMVK, MAP2K3, ARL8B, MAPKAPK2, VMP1, UBAP1, N4BP1, RNASEK, TBC1D22A, AZI2, PITPNB, FASN, SEC24C, SUCO, ATG14, CAMLG, AGFG1, DPP3, RIPK1, SYS1, VPS16, ILF2, SPNS1, INTS15, RB1CC1, NCOA7, STX5, DYNLL2, ATG5, IRAK1, RPS6KA1, BECN1, VEZT, SPG21, EPG5, IRF3, APPL1, APLP2, DNAJC13, NAPG, CGB5, VPS13B, OCRL, VPS45, POT1, LAMTOR2, RABEP1, OSTC, VPS33A, ARFRP1, FLCN, PTPN23, UBA1, MAP2K1, RBSN, ACBD3, UBE2Q1, LIPT2, TANK, CHORDC1, ATG4B, CHMP5, PRKCSH, ABHD17A, TAB1, APP, SP2, ATG101, TSC2, TMEM41B, VAPB, IKBKB, BORCS8, GPHRA, ALG12, TVP23C, COG3, SMPD1, UVRAG, TSC1, RPTOR, SQSTM1, GGA2, MAP3K7, ATP6V1C1, CSTF3, USP8, PWP2, KEAP1, ORC3, TNFAIP3, VPS37A, RMC1, XPO5, ACACA, WIPI2, AIRIM, TSG101, LAMTOR4, VMA12, CYLD, MNAT1, RAB5B, NPC2, USP17L18, GORASP2, HGS, AP2M1, GOLGA8N, SREBF2, EPS15L1, UBE2N, ARPC4, ATG12, EMC8, PABPC1, SNX1, JTB, LYSET, VPS41, PIK3R4, GNPTAB, STAG2, NGLY1, GOLGA2, GPHRB, AP4B1, FADS2, CCZ1, DYNLL1, PPP2R5D, TTC14, GET4, NOLC1, AP4S1, CNOT2, TBK1, VPS18, COG5, EIPR1, ATP6AP1, ITSN2, STING1, EMC7, DTYMK, GNPTG, ANKRD49, ITM2B, PRMT5, VPS36, HMGCR, ADSL, EPS15, DHX36, CDC37, ATG16L1, TRIR, STX17, FIG4, ITCH, VPS35L, RPS6KA3, VPS52, MBTPS1, MTG2, MB21D2, NOP56, KCTD10, GET1, LYST, RABGEF1, CHUK, C11orf97, ATG13, NDUFB11, SUMO2, VPS11, MAP2K7, PIK3C3, RWDD4, PAXBP1, RIC1, GPAT4, N4BP2, MTMR9, ZFYVE16, TBC1D22B, MBTPS2, VPS51, UBXN4, LRBA, VPS54, MMGT1, KDELR1, DPH2, LAMTOR3, ATG7, NDFIP1, ATR, AP4M1, ATF6, OGA, CUL3, PTPA, ATG10, SURF4, RAB9A, EMC3, USE1, CUL2, NAA30, ATP6V1D, TFRC, NCOA4, NAA38, LEO1, VAPA, MAP2K4, SLC2A1, TRIM25, NBR1, SEC16A, VPS39, VAC14, EMC1, NUBP2, IKBKG, MAPK14, GET3, FCF1, VPS53, NPC1, MOCS3, MCMBP, COG8, PPIA, ATG3, GOLGA3, RAB21, USO1, PIKFYVE, ATP6V1F, LUC7L2, IKBKE, ATG9A, EI24, HSD17B12, C19orf25, TXNRD1, ALS2, MON2
